Paper: PMC11349994
Gene lists read by software from the paper's tables and supplementary files (Rummagene). Names were converted to human gene symbols, whatever the organism studied; row order is not kept.

Column: 41598_2024_70854_MOESM1_ESM.docx-1-Target_genes
Genes (62): NQO1 MAPK8 CCNA2 MAPK1 MAPK14 TGFBR1 CTSD CCL5 BCL2L1 TYMS MMP2 CASP7 PPARG ABL1 PTPN11 HSP90AA1 VDR HSD17B1 AR ESR1 KDR RARB MMP9 CTNNA1 MMP3 ESR2 MET FGFR2 PLA2G2A CASP3 PIK3R1 MAP2K1 EGFR IGF1R XIAP NQO2 PRKACA ERBB4 KIT CTSB FHIT AURKA GSTP1 GSK3B PARP1 SRC AKT1 RARA TGFB2 IL2 DHFR CHEK1 CDK6 MDM2 GSTM1 PGR IGF1 SHBG FGFR1 PIK3CG INSR HRAS

Column: 41598_2024_70854_MOESM2_ESM.xlsx-Sheet1-Predictive_targets_of_Chabamide_F_and_Chabamide_G
Genes (244): CHEK1 CRABP2 FGFR2 CYP2C8 SEC14L2 FKBP3 DPEP1 DPP4 PARP1 FABP4 YARS1 GSTT2B EGFR APRT PDE4B BACE1 NR1I2 VDR MTHFD1 RBP4 FKBP1A CTSS PSAP G6PD MMP12 PROCR HMGCR CTSD MDM2 CDK6 TTPA HSPA8 PPARD SRC FECH NQO2 PNMT SULT1E1 BCAT2 AKT1 TRDMT1 MME NR1H3 FABP5 ATIC S100A9 MMP9 CHIT1 TGFBR1 MAPK10 NQO1 IGF1R FNTA TYMS CD209 ADAM17 CD1A LCK MIF MAPK1 MAOB CASP1 CTSF AMY2A REG1A AKR1B1 EIF4E MAPK14 HMOX1 CTSB BST1 CTSG SPR ADH1C PRKACA DCK SHBG HDAC8 NMNAT1 HSP90AA1 GSTM2 LCN2 HCK FABP3 AURKA PDK2 PGR ESR1 PCK1 IL2 HRAS HSD11B1 PADI4 GSK3B AGXT TAP1 INSR PLA2G2A ITGAL ESR2 ESRRG BLVRB PCTP HNF4G CLK1 GC NR3C1 BIRC7 ALDOA SHMT1 CCL5 CASP3 KDR BCHE FABP7 AKT2 TRAPPC3 BHMT PIK3R1 ABL1 CSK TTR PIM1 AR WAS AMD1 HSD17B1 ERBB4 PPARG ME2 CES1 CA2 ACP3 ADH5 NOS3 KAT2B HINT1 CASP7 SORD CTSK KIT THRA PNP CYP2C9 PIK3CG ANG RXRA GSTA1 FKBP1B ADK FABP6 CFB CMA1 IGF1 SULT2A1 STS F10 GSTM1 KYAT1 EPHB4 TPSB2 CCNA2 ITK RARB SDS PPP1CC F7 CDK2 HSP90AB1 MMP3 ADAM33 F2 THRB APAF1 CTNNA1 AKR1C2 ABO MAP2K1 KIF11 GSR SYK HADH CFD PDE4D F11 REN AKR1C3 SERPINA1 DHFR PDE3B RXRB PPIA MMP2 NR1H4 MAPK8 FGFR1 RORA FGG TEK HNMT FHIT ZAP70 AKR1C1 PDPK1 PDE5A GLO1 JAK3 BCL2L1 DTYMK MET DCPS NR3C2 PTPN11 GCDH TGFB2 ALB GSTP1 DHODH RAP2A OAT RARA PPARA SULT2B1 PTPN1 RFK XIAP MAPKAPK2 PRKCQ MMP13 ACAT1 MMP8 DUT GSTA3 RARG NR1H2 PAH ALDH2 DAPK1 ELANE GPI GM2A GP1BA ESRRA RNASE3

Column: 41598_2024_70854_MOESM2_ESM.xlsx-Sheet1-Disease_Targets
Genes (498): HSD17B1 NTRK1 PLK1 CCNB1 SYP EGF TOP2A HRAS HERC2 ANKRD30A BID BMPR1A ETS1 ETV6 TIMP3 FGF1 ABCC2 SP1 SDHB EP300 CD44 RAD50 GREM1 EGFR MXRA5 BMP4 SLC67A1 CDKN1A TSC1 ABCC1 XIAP SRD5A2 SERPINE1 INSR TP53 FOXA1 FAS CASP8 DICER1 RAF1 FOXM1 DLC1 TGFB1 FLCN FGFR4 NRP1 MMP3 SOX2 ITGA6 PALLD CXCL12 TOX3 ERBB3 EZR AR SERPINA3 FANCD2 MTA1 BRMS1 BRMS1L ERCC6 BRCA2 IFI27 DCC CDH3 PTK2 BCAS1 KRT20 SMARCA4 IL6 ATM BSCL2 MAP3K1 CDKN3 TACC1 PCNA BMP6 RBBP8 GSK3B PIK3R1 PMS1 MAP2K1 VEGFC SMAD7 TCF7L2 ENG CASP7 STAT5A VDR BCL2L11 RAD51C FGFR2 XRCC1 CDKN1B STAT1 DMD GSTM1 PGR KLK10 NBN TSG101 PTPN11 TWIST1 S100A4 PRLR PLA2G2A RRAS2 IFNG TNFRSF10B AXIN1 EPHB2 KRT8 ING1 CA9 E2F3 TFAP2A IGFBP3 PRKCA HNF1A CDH2 MSR1 CYP3A4 CYP2D6 AXIN2 XPC PIK3CG RNASEL IL2 NQO2 PDCD1 CCL5 OGG1 ERCC1 EPHA2 MITF IGF2 HMGA2 CHEK1 PRKCD SETD2 AKT3 ARID1A NTHL1 SNAI2 ERCC4 TNFSF10 KLK3 PDGFB SPARC ERCC2 BARD1 GADD45A FOXO1 BCAS3 NOS2 CCND2 CDKN2B MSH6 ELAC2 FLT1 KLF5 APEX1 CYP1A1 CTNNB1 TOP1 NAT2 ESR1 FGFR3 LEF1 TGFBR1 PTPRJ AGR3 PPM1D RB1CC1 NOTCH1 CD24 MUC16 NOTCH3 RUNX1 MYC PDGFRL CDC73 PARP1 CXCL8 BUB1 AIP PTCH1 PLK2 IL1RN CDH1 SEC23B MGMT BECN1 PDGFRA GJA1 FOXP3 ZEB1 GALNT12 PGBD3 E2F1 MXI1 TFF1 NFKBIA KISS1 CASP9 DHFR FGFR1 IRS1 CCL2 LCP1 FLT4 IRF1 PTEN SERPINB5 BRCA1 GSTP1 POLK TYMS BCL10 CTSD NRAS GREB1 BCAS4 TERT EZH2 TLR2 TGFA ALK CCR6 SHBG FANCM JAK2 HFE MCC MAPK8 CASP10 MAD1L1 BCL2 CLDN7 ABL1 IGF1 MMP1 TNF KIT CYP1B1 SMAD3 MET ACTB ESR2 PPP2R1B IDH2 MAP3K8 LRRC56 HSP90AA1 BLM SRC CHEK2 LZTS1 CCND1 CREBBP MDM2 SNAI1 HDAC9 PRKN MT-CYB BRAF BSG ATR MAPK1 AKT1 CTSB PBOV1 BCAR1 YBX1 TIMP1 TNFRSF10A CAV1 INS BAX RAC1 SDHC MYB CSF3 KRT5 POLD1 FZD3 PRL MUTYH APC POU5F1 SOS1 CTNNA2 PIP NME1 HERPUD1 TGFBR2 SLC2A1 AKT2 KRT19 HSPB1 RAD51B PRKACA ERBB4 MAPK14 BMI1 STAT3 HDAC1 RABL3 THBS1 WRN CYCS FANCC CDK4 OPCML VHL BIRC5 RAD54B TYMP FHIT ABRAXAS1 RHOA MTOR MEN1 KLLN GLI1 BMP2 PHB1 IGF1R NFE2L2 RIPK1 BUB1B IDH1 XRCC3 PDGFRB FOXO3 KRT7 HIF1A NKX2-1 MTUS1 IL10 RPS6KB1 MRE11 PTHLH RAD51D SUFU DPYD FGF8 MTHFR GNRH1 CREB1 SDHD NTRK3 RET MUC1 TSC2 CTNND1 DDB2 FOS EPCAM AHR CYP17A1 BAP1 TP73 CTAG1B ERBB2 JUN CASP3 TIMP2 CTNNA1 NQO1 CCND3 RNF43 DNMT1 MAP3K6 FGF2 C11orf65 CSF2 ITGB1 FH ZFHX3 TNFSF11 IL4 HOXB13 MMP9 CDK2 POLE CTLA4 BCAS2 NF2 CCNE1 LOX AREG CDK1 RARB STK11 AURKA KRT14 KRAS MKI67 FN1 CYP2A6 SNCG TGFB2 TP63 CDKN2A RARA RAD51 PALB2 PRKAR1A GSTT1 VEGFD XRCC2 IGF2R MMP14 JAK1 CXCR4 HNF1B GNAS SKP2 MLH3 CEACAM5 MT-CO1 CD274 NFKB1 GNG3 NRG1 SOD2 AOPEP MCL1 SMAD2 MAPK3 POT1 LEP MSH2 PLAUR PLAU PMS2 WT1 RECQL KLF6 IL1B RB1 HSPA5 KDR MSMB DNMT3A WWOX KRT18 PPARG ALDH1A1 COMT PTGS2 BCL2L1 SMAD4 SLMAP SOX9 ROS1 GPER1 MMP2 FBXW7 NCOA3 HGF MLH1 DROSHA CDK6 SDHA VEGFA VIM FASLG GATA3 RELA SPP1 ABCG2 SHC1 H2AC18 BRIP1 NF1 PTPN12 RASSF1 BCAR3 DNMT3B RAD54L FASN LGALS3 MMP7 PAK1 PIK3CA BAK1 CYP19A1 FANCE HMMR CCNA2 HSPA4 AXL MSH3 SMARCB1 WRAP53 ABCB1

Column: 41598_2024_70854_MOESM2_ESM.xlsx-Sheet1-Candidate_Targets
Genes (64): CDK6 MAP2K1 TGFBR1 MAPK14 GSK3B PGR MMP9 CDK2 IL2 PIK3R1 CCNA2 NQO1 VDR DHFR MAPK8 MMP2 KDR CTSD TYMS TGFB2 KIT CHEK1 NQO2 SHBG ESR1 MDM2 SRC XIAP ABL1 FHIT HSP90AA1 CTSB CTNNA1 RARB AKT2 ESR2 PIK3CG PTPN11 MMP3 PLA2G2A CASP3 RARA MAPK1 MET IGF1 GSTM1 GSTP1 PRKACA CASP7 IGF1R FGFR2 AKT1 HRAS HSD17B1 INSR EGFR PPARG CCL5 ERBB4 PARP1 BCL2L1 FGFR1 AURKA AR
